Source: Rummagene, which extracts columns of genes from supplementary tables. Genes are given as human symbols even where the study used another organism, and not in the table's order.

Genes (8): JAK1, NCAM1, BRD4, ERBB2, HDAC9, SHH, TNFSF11, VEGFA
Column: fonc-13-1176790.nxml--Target
Caption: agent mertansine showed good tolerability, but results on efficacy are still expected (NCT02452554) ( **Table 4**)  Other targeted therapies for pediatric solid tumorsAAKHDACCD56RANKLHER-2IGF-1RPARPBRD4JAK1VEGFIL13Rα2CDK4/6SHHCHK1/2

Paper: PMC10196192
